Paper: PMC3398386
Gene lists read by software from the paper's tables and supplementary files (Rummagene). Names were converted to human gene symbols, whatever the organism studied; row order is not kept.

Column: srep00515-s2.xls-HPV11-Supplement_2_for
Caption: Supplementary InformationSupplement 2
Genes (374): HSD17B2 H2AX IPO4 DPP9 TNFSF15 MRPL58 TK1 ANKRD22 TMEM201 CTNNAL1 AREG AVIL GPI ARHGAP26 IGFBP3 GSDMB CDC20 ANKRD1 NCAPD2 RSAD2 IFI44L FAM171B CDT1 TYMS MELK PLA2G2A RANBP1 TUBB4B RPAP1 NUP188 GCNT4 PCDHB16 TLE3 ABCF2 SLC1A3 EFNB2 MGAT4A KIF18B HAS2 CLK4 TNNT2 SLC7A8 PRRC2A MAPRE3 FOXM1 IQGAP3 PARP1 PKP3 HIP1 PSG5 ARHGDIA CYP3A5 ANKRD11 INCENP IFI27 ASF1B CDC45 INHBA ALDH18A1 SKIC2 CD74 ADAMTS9 LMNB2 NOS1 TXNIP DISP2 CHAF1B TMEM229B RNASEH2A CHAF1A PPP2R5D NUPR1 TCF4 SUV39H1 RRP12 GEMIN4 TLR3 VARS1 CYP4F11 MCM5 LETM1 ADCY3 GABRP SAA4 PFAS PKMYT1 NHSL1 RABEPK LARS2 H1-1 PGLYRP4 HLA-DRB4 TUBG1 SLC5A6 NFIC TLR4 CREBRF HLA-DRB5 IFI44 ORC1 PSRC1 PLAAT4 MFN2 MRTO4 MFSD2A RNFT2 CCNF TRIM28 PARP14 SF3A2 YPEL5 ID1 CST2 PPL EBNA1BP2 IFIT2 KIF15 SAA1 GTSE1 ANKRD36 HLA-DRB3 FANCA SLC7A1 TRMT1 PPP2R2C BOP1 CSAG2 HLA-DPA1 CSRP2 SLX9 AURKB AOAH SLC25A27 KIF2C GOLGA6A COPS4 HMGA1 BRI3BP KREMEN1 SLC6A11 TAF6 FLNA ZMIZ1 MCM6 C3 ACOT7 VPS4A HSPA1B SAT1 VTCN1 C12orf60 GINS4 UPF1 CYP4X1 YPEL2 TYRO3 ZNF385A FABP3 SLC27A4 NUP210 PNPO ZNF117 SPRYD3 CHAC2 RAD23A GCLM BMP7 PIGR SPC24 OR4C6 CDCA7 LCN2 PRPS1 FHOD1 PI3 ETV4 MAP3K8 ZCCHC14 IDH2 POLA2 LMNB1 SELENON OAS2 SLC25A10 SLC29A1 FAM86B1 FASN GLI3 KIF24 CAD PSMD2 FOXN1 PPP6R1 CLEC2D SPAG5 MSN KLHL24 GMEB1 MED24 HNRNPM FOXRED1 CLPB CALB2 RAD51 H1-3 SMC1A CYBRD1 C6orf47 HROB CCL2 CLK1 GKN2 BIRC5 RBM14 H1-5 ESPL1 PSG3 GBP4 PDIA5 OLFM4 GLB1L2 NR1D1 ST6GALNAC1 E2F2 TCOF1 MYEOV SLC6A14 HLA-DRA SYTL2 SART1 CDC25A KIF4B PSD3 DHRS11 POLR2E TACC3 TIA1 BIRC3 STARD13 MDC1 MINDY4 USP5 MCM7 SNX29 VDR RTP4 POLD1 DCK SLC7A5 UBE2O TBL3 CDC42EP3 RUVBL2 TFPI2 GAL3ST4 CEACAM7 PSG8 MPP1 RFC2 RNF40 PSMD3 PPRC1 URB2 TBCD CIT PLTP ADAM23 MCM2 ECM1 COQ3 CENPL SKA1 CDKN2B RRM2 FAH CLSPN SOX15 RIGI TCF19 PSG7 FOXRED2 SLC1A4 CHERP XAF1 NOL6 SAMD9L CEMIP NRM FBN2 CDCA8 DDX60 SLPI CTSS NOC2L RNF26 IGSF3 DDX39A GATAD2A NT5DC2 CDCA5 KYNU ANKRD36B IFI6 CP GRHL3 TIMELESS ESYT1 SLC7A7 MCM10 CENPW EMG1 TRIP13 ODC1 TCN1 PLA2G4A PRPF19 ABCA10 LRRC59 H2BC14 OAZ2 TRAP1 KRT6A CHID1 SAA2 TRIM22 PSG9 ELF4 GBP6 KIFC1 NEBL GRIP1 MIEF1 ACSL5 TP53INP1 DAXX PLK1 IDO1 TICRR OR51B5 DSCC1 ERP27 CNTN1 KIF4A NUP93 DBF4B HCFC1 H4C8 MYBBP1A PSG4 AP1B1 CDH5 NCAPD3 STON2 KRT6B HMBS NCAPH GBP2 CALB1 UHRF1 PTGS1 MYBL2 EMC1 KRT23 DNMT1 CENPH GPAA1 GPRC5B NXNL2 LAD1 G6PD HASPIN CA2 APEH PLLP

Column: srep00515-s2.xls-HPV16-Supplement_2_for
Caption: Supplementary InformationSupplement 2
Genes (318): ETAA1 L3MBTL3 RUFY3 NPPB FABP3 PRSS22 ZNF678 WEE1 MLLT3 PHF3 CEP83 CENPE SLC2A3 GPR52 IFI44 ZRANB3 HSD17B2 PSG8 SMC6 BRCA2 POC5 RASSF6 TEX9 RPGRIP1L PSG9 HIBCH PLK4 FANCB CARD16 PUS7L MPP7 BLTP3B DENND4A FAM161A ATP8A2 ALPK1 METTL14 MPHOSPH8 HAUS6 STX17 WBP4 C18orf54 TTC3 ICAM1 ZBED8 AOAH GCFC2 PIBF1 NIF3L1 TMEM86A CEP290 RIDA CWF19L2 MMP12 NSRP1 MMP13 ANK3 ASPM ZNF845 POLR3G PUS10 HPF1 DNAJC2 ROCK2 HOXD10 XRCC4 LCN2 USP47 ZFP37 SGO2 DENND2C ZNF267 VPS13A KIF15 CIRSR DNTTIP2 POLK CNTNAP3 SMC3 ARID4A B3GNT5 CFAP418 SLF1 L1CAM PELI1 TPR GOLGA4 PLA2G2A KIF14 KIF21A HLTF LCE1E IFT88 MIS18BP1 RANBP6 CPAP LCORL VAMP4 AHI1 FER NBEAL1 CEP70 PI3 ZNF214 EHHADH SCLT1 KIAA0825 ZGRF1 CCN1 ABL2 ACADSB CCDC18 NUCB2 GIN1 GOLGB1 DNAJC24 NAPEPLD TASOR HAS2 TAS2R19 C4orf33 CAPS2 PPIG MT1G KRT81 JRKL ATRX ARB2A MAPK10 SNRPA1 BNIP3 CENPF MTIF2 CENPQ DYNC2H1 MIPOL1 TBC1D8B ZNF146 MPHOSPH9 SPDL1 ANKRD26 GRHL1 ZNF83 BTBD8 SAMD12 TAS2R13 IFT80 CEP126 CHD1 CEP152 DNAJC21 SERPINB3 FBXO9 DYNC2LI1 HPGD COMP UPF3B DDX60 ZMYM1 RSF1 CFAP36 EIF5B TAS2R31 TIMP2 KIF18A BAZ2B ZNF594 SGO1 SLC7A7 OXR1 OTUD7A HMMR HSPB8 YES1 CCN2 KIF11 LRRCC1 LRRC40 ZNF114 RMI1 ZNF860 SDCCAG8 ZNF33B PSG4 MTERF1 NSUN6 ODF2L FANCM REL TMF1 RBM41 ZC3H6 ATAD5 GCC2 FAM135A RPF2 TRIP11 C5orf34 IKZF2 ZFP62 TOM1L1 WDHD1 GRIP1 HMGN5 CCDC186 NUF2 RB1CC1 CEP295 CFAP44 CEP162 ZNF518A USP16 ERCC6L2 IL7 MNS1 DZIP3 TRNT1 IFT74 CST2 HOOK1 MCMDC2 RLIM PYROXD1 GDF15 C5 ZBTB41 ZNF37A GORAB RESF1 PSG3 HSPA4L LRRC49 TFPI2 CCDC59 PSIP1 LPAR6 HIGD1B UIMC1 SCAPER CNTRL IGFL1 ZNF138 ZNF221 PEX1 LYRM7 CCDC122 PPID NDC80 ABRAXAS1 FPGT MKKS EFCAB7 EEA1 GRAP TTC21B LARP7 THOC2 ID1 SASS6 IFT81 RASA4 NEU1 CEP57L1 PSG5 CCDC112 METTL15 AKAP9 KIAA1328 GPRC5B METTL18 DTWD1 RPAP3 TOP2B CDA KCNMB3 NRG4 SKIC3 MFAP5 LRRFIP1 ANP32E TYW5 HMOX1 CCP110 CASP8AP2 KIF20B RFC1 KIF27 PSG7 RAPGEF5 DCLRE1C ZFP14 BRCC3 XRCC2 ZFYVE16 KTN1 OR51B5 N4BP2 UACA NEMF BCL11A MGLL ZNF658 MANEA LUZP2 NKTR POLQ ANKRD1 SERPINB4 TANK PCMTD1 BCLAF3 ZFC3H1 DST TAS2R20 TAS2R46 ZNF780B MMAA KREMEN1

Column: srep00515-s2.xls-HPV45-Supplement_2_for
Caption: Supplementary InformationSupplement 2
Genes (74): DDIT3 NEXN PSG9 AMIGO2 NAV3 SLC7A7 FNIP2 CALB1 EML2 EVI2B IL1A TFPI2 ATP8A2 CDC42EP3 OLR1 FGFR3 PSG7 CCN2 GPRC5B NAV1 IFIT2 MT1G EFNA3 ZNF385A ADAM23 PSG5 IL1R2 C20orf203 BCL11A PDCD1LG2 NT5E F3 HSD17B2 PSG3 BNIP3 SLC2A3 SYT14 OR51B5 GULP1 NPPB FOXN1 CLTRN TRIM14 IL37 KREMEN1 ADAMTS1 MFAP5 SYT16 BDKRB1 TMEM171 PNLIPRP3 HDAC9 ZNF114 MYORG DKK1 CRABP2 GPR161 ANKRD11 ESPL1 NABP1 CD55 AKT3 FAT2 CCN1 C19orf33 IL6 UIMC1 DTNA MGLL ID1 ANKRD1 MCTP1 ZMIZ1 ABL2

Column: srep00515-s3.xls-clustering_of_the_genes_csv-Supplement_3_for
Caption: Supplementary InformationSupplement 3
Genes (168): TOM1L1 GCC2 L3MBTL3 SERPINB4 HOXD10 AHI1 CFAP418 ANKRD36B CWF19L2 PCMTD1 CCDC186 FAM171B ABRAXAS1 TBC1D8B UACA NAPEPLD ZNF658 RFC1 ZFP14 NSUN6 ROCK2 ZNF37A VPS13A TTC3 KTN1 ANKRD36 SCAPER KCNMB3 LCORL ANK3 ALPK1 DDX60 TAS2R20 ZNF138 DZIP3 CARD16 SDCCAG8 IFI44 RIGI RESF1 ZNF678 BCLAF3 ZNF221 IKZF2 ZNF83 RASA4 MAPK10 ZFC3H1 PEX1 CIRSR FAM135A ZFP37 KIAA1328 HOOK1 SERPINB3 IFT74 DTWD1 CNTNAP3 ZNF780B RASSF6 RBM41 CEP126 ARB2A POLK ZNF117 VAMP4 SAMD12 SLC25A27 GOLGB1 PHF3 TTC21B ZBED8 RUFY3 PIBF1 ZBTB41 TRIP11 SNRPA1 STX17 TAS2R46 LUZP2 USP47 PELI1 ZFP62 NSRP1 PUS10 FBXO9 CLK1 ZC3H6 PARP14 RB1CC1 TANK MIPOL1 ZFYVE16 IFT81 MIS18BP1 MLLT3 BTBD8 ODF2L CAPS2 CCDC122 FGFR3 ETAA1 B3GNT5 RSF1 CFAP44 TIA1 NBEAL1 RLIM THOC2 IFT80 LPAR6 MMP12 JRKL OXR1 TAS2R31 IL7 ZNF594 NKTR DENND4A CEP70 FER TRNT1 NEMF TOP2B MMAA MMP13 ARID4A RAPGEF5 KIAA0825 TMF1 ERCC6L2 TAS2R19 BAZ2B GPR52 WEE1 DST HIBCH NIF3L1 CEP162 ZNF518A ANKRD26 ZNF214 ZNF267 DCLRE1C UPF3B ATRX GOLGA4 AKAP9 REL BCL11A EFCAB7 ACADSB ZNF33B CLEC2D FAT2 MPHOSPH8 DYNC2H1 CLK4 GORAB TPR CEP290 KIF27 IFT88 METTL15 TEX9 TAS2R13 UIMC1 METTL14

Column: srep00515-s3.xls-clustering_of_the_genes_csv-Unnamed_1
Caption: Supplementary InformationSupplement 3
Genes (114): MYORG PLTP NFIC SLC7A1 PPP2R5D PTGS1 EML2 DBF4B TYRO3 EMC1 HSPA1B CHERP DHRS11 GMEB1 LAD1 MED24 PPL HCFC1 RPAP1 ESYT1 TRIM28 GLI3 ZCCHC14 SART1 GPAA1 SKIC2 BMP7 GAL3ST4 IQGAP3 ANKRD11 TBL3 PRRC2A ADAM23 DPP9 TRMT1 SLC27A4 IGSF3 TLE3 CCNF TIMELESS PPP6R1 IPO4 IDH2 DAXX FHOD1 VPS4A SF3A2 MFN2 CHAF1A SNX29 MDC1 UBE2O OR4C6 AOAH CIT MSN ZNF385A KREMEN1 INCENP PRPF19 ELF4 SLC7A8 CYP4F11 PSRC1 NHSL1 CA2 FOXN1 HIP1 PPP2R2C FASN FAH UPF1 RNF26 VDR HMGA1 NCAPD2 BDKRB1 NUP210 E2F2 SELENON FAM86B1 LMNB2 CRABP2 NR1D1 POLD1 EFNA3 GRHL3 TAF6 RNF40 TBCD KRT6A DISP2 ECM1 NRM RBM14 GPR161 CEMIP SPRYD3 NAV1 APEH OAZ2 SMC1A MAPRE3 MIEF1 KIF24 ZMIZ1 ESPL1 NOS1 PFAS SOX15 C6orf47 SLC6A11 TRIM14 PNPO

Column: srep00515-s3.xls-clustering_of_the_genes_csv-Unnamed_2
Caption: Supplementary InformationSupplement 3
Genes (92): CYP4X1 HLA-DRA C3 CREBRF TCN1 TRIM22 OAS2 ABCA10 CYP3A5 ACSL5 HLA-DRB3 SLC6A14 SLC1A3 CDKN2B KLHL24 IFI27 PLA2G2A LCN2 SAMD9L PSD3 HLA-DPA1 PSG3 GBP2 CCL2 PSG9 AKT3 CSAG2 ST6GALNAC1 CDH5 SYTL2 CD74 PSG4 IFIT2 GABRP CDC42EP3 MYEOV SAA1 GBP4 IGFBP3 PIGR OLFM4 YPEL2 TXNIP KRT23 HLA-DRB5 AVIL PGLYRP4 ERP27 TNNT2 SAA2 ARHGAP26 INHBA GSDMB YPEL5 SAA4 VTCN1 CEACAM7 SLPI TLR4 RTP4 RSAD2 NEBL MGAT4A NXNL2 GOLGA6A KYNU PSG5 HLA-DRB4 TNFSF15 BIRC3 TLR3 CTSS NUPR1 PCDHB16 IFI44L MAP3K8 SAT1 PI3 PSG7 PLAAT4 CP ADAMTS9 IFI6 XAF1 GCNT4 H4C8 STARD13 IDO1 TMEM229B CYBRD1 PLLP TP53INP1

Column: srep00515-s3.xls-clustering_of_the_genes_csv-Unnamed_3
Caption: Supplementary InformationSupplement 3
Genes (66): AMIGO2 KRT81 BNIP3 HDAC9 MT1G ABL2 DKK1 IL1A COMP TMEM86A SLC7A7 ATP8A2 HIGD1B TIMP2 NABP1 OR51B5 MFAP5 GPRC5B IL1R2 TMEM171 C19orf33 DTNA TFPI2 SYT14 NPPB CST2 CDA ANKRD1 CALB1 HMOX1 CLTRN PRSS22 NAV3 EVI2B CD55 ZNF114 GULP1 GDF15 IL37 FNIP2 GRAP CCN1 SYT16 OLR1 ADAMTS1 PDCD1LG2 C20orf203 ICAM1 IL6 NT5E HSPB8 MGLL CCN2 MCTP1 NEU1 PNLIPRP3 PSG8 L1CAM SLC2A3 F3 IGFL1 FABP3 NEXN DDIT3 LCE1E HSD17B2

Column: srep00515-s3.xls-clustering_of_the_genes_csv-Unnamed_4
Caption: Supplementary InformationSupplement 3
Genes (149): KIFC1 BIRC5 CTNNAL1 RFC2 MRTO4 RAD51 CSRP2 CDC45 KIF2C MCM7 H2AX SLC5A6 KIF4A ADCY3 CHAF1B NCAPD3 HNRNPM PPRC1 GCLM GPI NUP93 C12orf60 TRAP1 TCOF1 MCM10 RRP12 SLC25A10 TK1 MFSD2A AREG RNASEH2A ALDH18A1 RRM2 DDX39A TUBG1 CENPL ANKRD22 MYBBP1A CLPB TUBB4B TMEM201 FOXRED1 PLA2G4A GLB1L2 MCM6 FANCA MCM2 PKMYT1 FOXRED2 CENPW SKA1 TYMS H2BC14 GATAD2A BRI3BP KIF18B CDC20 RUVBL2 BOP1 PSMD2 MPP1 SPC24 ABCF2 USP5 CHAC2 TACC3 PARP1 CDCA8 GINS4 NT5DC2 GBP6 MINDY4 CENPH PLK1 NUP188 SLC29A1 SPAG5 POLA2 URB2 PKP3 MYBL2 H1-3 NOC2L NOL6 FLNA DNMT1 FBN2 CALB2 MCM5 UHRF1 CHID1 CDCA7 CDC25A GEMIN4 RNFT2 SLX9 MELK EFNB2 FOXM1 SLC1A4 ETV4 H1-5 H1-1 COPS4 CDCA5 AURKB TRIP13 HASPIN ORC1 TCF19 SUV39H1 GKN2 POLR2E PRPS1 PSMD3 HROB TICRR RANBP1 LMNB1 RAD23A ACOT7 HMBS ODC1 NCAPH EBNA1BP2 EMG1 DSCC1 GTSE1 CDT1 STON2 ASF1B VARS1 LRRC59 CLSPN KRT6B COQ3 CNTN1 PDIA5 SLC7A5 MRPL58 DCK RABEPK ARHGDIA LARS2 AP1B1 KIF4B CAD LETM1 G6PD

Column: srep00515-s3.xls-clustering_of_the_genes_csv-Unnamed_5
Caption: Supplementary InformationSupplement 3
Genes (117): CCDC112 HMGN5 FAM161A CPAP MNS1 DNTTIP2 GCFC2 CENPE ZMYM1 BRCA2 SPDL1 SKIC3 LRRC40 NUF2 LRRC49 SCLT1 OTUD7A MTERF1 PYROXD1 N4BP2 C5 CCP110 MPHOSPH9 HLTF CEP152 DNAJC21 KIF11 CEP57L1 TCF4 GRIP1 CEP83 TYW5 RPAP3 SASS6 WBP4 GIN1 C4orf33 XRCC4 HPF1 DYNC2LI1 BLTP3B RPF2 USP16 MKKS KIF15 CCDC18 BRCC3 YES1 CNTRL CENPQ CENPF HAUS6 ANP32E SGO2 KIF14 RANBP6 PUS7L XRCC2 HMMR CASP8AP2 DNAJC24 CEP295 SMC6 PPIG ZRANB3 SGO1 CFAP36 ZNF146 NDC80 LYRM7 SMC3 RPGRIP1L LRRCC1 EHHADH FANCM C18orf54 CCDC59 ZGRF1 MPP7 HAS2 RIDA LRRFIP1 PSIP1 ATAD5 EEA1 RMI1 WDHD1 C5orf34 MANEA PLK4 MTIF2 ZNF845 KIF20B GRHL1 FANCB POC5 DNAJC2 EIF5B HSPA4L HPGD CHD1 PPID ZNF860 KIF18A NRG4 METTL18 MCMDC2 KIF21A SLF1 FPGT TASOR POLR3G DENND2C ASPM NUCB2 LARP7 POLQ
